Gene lists read by software from the paper's tables and supplementary files (Rummagene). Names were converted to human gene symbols, whatever the organism studied; row order is not kept.

Genes (15): ADCY1, ADCY2, ADCY3, ADCY4, ADCY5, ADCY6, ADCY7, ADCY9, MAD2L2, PAGR1, REV1, SNTG1, SYN1, SYN2, SYN3
Column: Table_1.DOCX-0-No
Caption: loading meets the criteria of poor (0.32). The items has been shown in the **Supplementary Material**  Click here for additional data file

Paper: PMC6932982
